Gene lists read by software from the paper's tables and supplementary files (Rummagene). Names were converted to human gene symbols, whatever the organism studied; row order is not kept.

Genes (230): AAMDC ACTB ADAMTS13 ADGRF1 AKAP9 AKR1C1 AKR7A3 AMN ANXA10 ANXA5 APOL1 ARGLU1 ARL14 ARSA ATF3 ATP5MC1 ATP5MC2 ATP6V0C ATXN7L3B B3GALT5 BPIFB1 C19orf33 CA2 CA9 CALR CAMK2N1 CD24 CD55 CD59 CD68 CD74 CEACAM5 CEACAM6 CES2 CLDN18 CLDN23 CLDN4 CLDN7 CLTB CLU COL17A1 COX5B COX7C CRIP1 CTSE CXCL2 CXCL3 DDT DGKD DHRS9 DSG2 DUOX2 EEF1A2 EEF1G EIF3K EPS8L1 ERICH1 ETFB ETS2 FA2H FAM120AOS FAU FCGBP FOS FOSB FTL GAST GDF15 GKN1 GKN2 GLUL GNAS H1-0 H4C3 HIGD1A HLA-A HLA-B HLA-DMA HLA-DPA1 HLA-DPB1 HLA-DRA HLA-DRB1 HLA-DRB5 HMGB2 HNRNPAB HPGD HSP90B1 HSPA1B ID2 IER5L IFI27 IFI44 IFI6 IFIT3 IFNGR2 IL1R2 IL32 ISG15 ITPKC KCNE3 KDM6B KLK11 KRT19 KRT20 LCN2 LGALS9B LPIN2 LYZ MACC1 MAL2 MICOS10 MLPH MPHOSPH8 MRPL41 MSMB MT-ND3 MT-ND6 MT1E MT1G MT1X MT2A MUC13 MUC17 MUC3A MX1 MX2 MYADM MYL12B N4BP2L2 NDUFB10 NDUFB11 NDUFB2 NDUFB7 NKX6-3 NOP53 NR4A1 NUCB2 NUPR1 OAS1 OAS3 PARP14 PDIA4 PER3 PFN1 PGC PHGR1 PIGR PLAC8 PLCG2 PLSCR1 PSAPL1 PSCA PTK6 PTMA RAB11FIP1 RAB3B RACK1 REG4 RND3 RNF213 RPL11 RPL14 RPL18 RPL19 RPL26 RPL29 RPL3 RPL30 RPL34 RPL36AL RPL41 RPL7A RPL8 RPLP1 RPS10 RPS12 RPS15 RPS18 RPS19 RPS23 RPS27A RPS28 RPS3 RPS4X RPS7 RPS8 RSAD2 S100A10 SCP2 SDC1 SDCBP SDCBP2 SEC11C SEC61G SECTM1 SF3B1 SH2D4A SH3BGRL3 SLC28A2 SLIRP SOSTDC1 SOX4 SPATS2L SQSTM1 ST14 STK24 SYNE2 TACSTD2 TAX1BP3 TCIM TENT5A TFF1 TFF2 TFRC TIMP1 TMEM220 TMEM238 TMPO TSPO TUBB2A UBC UPK1B UPK3BL1 UQCRH VEGFA VIL1 VPS13A VPS13C WFDC2 ZFP36
Column: 41467_2025_56135_MOESM4_ESM.xlsx-Pit-Unnamed_0

Genes (201): ACAA2 ACAT2 ACTB ADH1C ADIRF AGR3 AKR1C1 AKR7A3 ANXA5 AQP5 ARL14 ARL6IP1 ATP5F1D ATP5F1E ATP5ME ATP5MJ ATXN7L3B B2M BIRC3 BLOC1S1 BPIFB1 CA9 CALM2 CALR CCL20 CD55 CD74 CDC42EP5 CFB CHURC1 COX5B COX6C COX7A2 COX7C CRIP1 CTNNAL1 CTSE CXCL2 CYP51A1 CYSTM1 DHCR24 DHFR DHRS4 DLG1 DMBT1 DNAJC10 DUOX2 EEF1A2 EIF3K EIF5 EIF5A ELOB ETFB FABP5 FAM3D FAU FCGRT FMOD FTL GDF15 GKN1 GLUL GOLM1 GSR H1-2 H1-3 H2AJ H4C3 HIGD2A HLA-A HLA-B HLA-DMA HLA-DPA1 HLA-DPB1 HLA-DQA1 HLA-DQB1 HLA-DRA HLA-DRB1 HLA-DRB5 HLA-E HMGCS1 HNRNPD HSP90AA1 HSP90B1 HSPA1B HSPA5 HYOU1 IER2 IFI27 IFI27L2 IFI6 IL1R2 IL33 ISG20 JUN KCNE3 KLK11 KRT19 LCN2 LGALS4 LMAN1 LRRC75A LTF LY6E LYZ MAL2 MRPL41 MSMB MT-ATP6 MT-CYB MT-ND1 MT-ND2 MT-ND4 MT-ND5 MT1E MT1G MT1X MT2A MUC4 MUC5AC MUC6 MUCL3 MVD MYADM NDUFA1 NDUFB1 NDUFB10 NDUFB11 NKX6-2 NMU NOSIP NR4A1 NUCB2 ORM1 PABPC1 PCNA PDIA2 PDIA3 PDIA4 PDIA6 PDLIM1 PDZK1IP1 PET100 PFDN5 PHGR1 PIN4 PKM POLR2J3 PSCA PSMB8 PSMB9 PTTG1 REG1A REG3A RPL11 RPL14 RPL21 RPL23 RPL23A RPL29 RPL3 RPL35A RPS20 RPS28 RPS3 RRM2 S100A10 S100A14 SAT1 SCD SDCBP SEC11C SEC61A1 SH3BGRL3 SLC28A2 SLC39A7 SOD1 SOX4 SPINK1 SSR3 SULT1C2 TAX1BP3 TCIM TFF1 TFF2 TFRC TIMM10 TIMP1 TM4SF1 TMED2 TPM1 TRAPPC5 TSPO UBXN1 UPK3BL1 UQCR10 UQCR11 UQCRH WFDC2 ZFAT ZG16B
Column: 41467_2025_56135_MOESM4_ESM.xlsx-Isthmus-Unnamed_0

Genes (184): ACAA2 ACTB ADH1C ADIRF AGR3 AKR1B10 AKR1C1 AKR7A3 AMN ANXA5 AQP5 ARF4 ARL14 ATF3 ATP5F1D ATP5MG ATXN7L3B AZGP1 BIRC3 BLOC1S1 BPIFB1 CA9 CALR CCNL1 CD55 CD74 CLTB COX5B COX6C COX7A2 COX7C COXFA4L3 CRIP1 CTSE CXCL2 CXCL3 CXCL8 CYP51A1 CYSTM1 DHCR24 DHRS4 DMBT1 DSP DUOX2 EEF1A2 EGR1 EIF3K EIF5 EIF5A ELOB ETFB FAM3D FASN FAU FCGBP FMOD FOSB FTL FUT9 GABARAP GAST GDF15 GKN2 GLUL GOLM1 GP2 GSTA1 H2AJ H4C3 HLA-A HLA-B HLA-DMA HLA-DPA1 HLA-DPB1 HLA-DQA1 HLA-DRA HLA-DRB1 HLA-DRB5 HMGCS1 HMGCS2 HPGD HSP90AA1 HSP90B1 HSPA1A HSPA1B ID2 IDI1 IFI27 IFI27L2 IFI6 IFRD1 IL33 IRF1 ISG20 KLK11 KRT19 KRT8 LCN2 LGALS4 LTF LY6E LYPD6B LYZ MPC2 MRPL41 MSMB MSMO1 MT-ATP6 MT-ND1 MT-ND2 MT1E MT1F MT1G MT1X MT2A MUC4 MUC5AC MUC6 MUCL3 NDUFA1 NDUFB10 NDUFB4 NFKBIZ NOSIP NR2F2 NR4A1 NUCB2 ONECUT3 ORM1 PABPC1 PDIA2 PDIA3 PDIA4 PDIA6 PDLIM1 PDZK1IP1 PGC PHGR1 POLD4 POLR1D PPP1R1B PRR4 PSCA PTTG1IP REG3A RPL11 RPL14 RPL21 RPL29 RPL35A RPL36AL RPS10 RPS3 S100A6 SAT1 SCD SDC1 SH3BGRL3 SLC28A2 SLIRP SMDT1 SOX4 SPINK1 SQLE SULT1C2 TCIM TENT5C TFF1 TFF2 TFF3 TFRC TIMM10 TMEM220 TPM1 TRAPPC5 TSPO TUBA1B UBXN1 UPK3BL1 UQCR10 UQCRH WFDC2 YPEL2 ZFAT
Column: 41467_2025_56135_MOESM4_ESM.xlsx-Pit-neck-Unnamed_0

Genes (354): AAMDC ACTB ADH1C AHNAK AKR1C3 AKR7A3 ALDH2 ALDH3A1 AMN ANP32B ANXA10 APRT AQP5 ARGLU1 ARHGDIG ARPC2 ATOX1 ATP5F1D ATP5F1E ATP5MC2 ATXN7L3B AURKAIP1 AZGP1 BLOC1S1 BLVRB BPIFB1 BRI3 BTF3 C16orf89 C19orf33 C6orf58 CA9 CALM1 CALR CAMK2N1 CANT1 CD44 CD74 CHURC1 CKB CLDN10 CLDN2 CLIC1 CLTA COL11A2 COMMD6 COX4I1 COX5B COX6A1 COX6C COX7A2 COX7C CRIP1 CYB5A CYBA CYSTM1 DBR1 DCHS2 DNAJC10 DSP DUSP6 EBPL EDF1 EEF1B2 EEF1D EEF1G EIF1 EIF2S2 EIF3D EIF3K ELOB EPHB3 ERGIC1 ERP29 ETFB ETV5 FABP5 FAM107B FAM3D FAU FBP2 FMOD FNDC3B FTL FUT9 GADD45GIP1 GALNT6 GAST GLUL GNG5 GOLM1 GP2 GPX2 GSTP1 H2AJ H3-3A H4C3 HES1 HINT1 HLA-A HLA-B HLA-DMA HLA-DPA1 HLA-DPB1 HLA-DQA1 HLA-DRA HLA-DRB1 HLA-DRB5 HMGCS1 HMGCS2 HNRNPAB HPGD HSP90AB1 HSP90B1 HSPA1A HSPA1B HSPA5 HYOU1 ID2 IER2 IFI27 IFI44L IFI6 IFRD1 IGBP1 IMPA2 INSIG1 INTS6 KCNE2 KLF2 KLK11 KRT18 KRT19 KRT8 LAMTOR1 LAMTOR4 LCN2 LDHB LFNG LGALS3 LGALS3BP LIFR LIPF LSR LY6E LYPD6B LYZ MIA MMP1 MPC2 MRPL41 MRPL51 MRPS24 MSMB MSMO1 MT-ATP6 MT-ND2 MT-ND4 MT-ND5 MT1E MT1F MT1G MT1X MT2A MTHFS MUC5AC MUC6 MUCL3 MZT2B NACA NDUFA13 NDUFB10 NDUFB11 NDUFB4 NDUFC1 NDUFC2 NDUFV2 NFKBIZ NKX6-2 NME2 NOP53 NPM1 NR4A1 NR4A2 NSA2 NUCB2 NUCLEOLIN OLFM4 P4HB PABPC1 PAM PAPSS1 PARK7 PCBD1 PDCD5 PDCD6 PDIA3 PDIA4 PDLIM1 PDZK1IP1 PEBP1 PER3 PFDN2 PFDN5 PGA4 PGA5 PHLDA1 PIK3C2G POLD4 POLR1D PRDX5 PRR4 PRSS23 PSAP PSCA PSMA7 PSMB6 PTMA RAB13 RAB25 RACK1 RAMP1 REG1A REG3A RHOB RNASE1 RNASEK RNASET2 RPL10 RPL11 RPL14 RPL15 RPL17 RPL18 RPL18A RPL19 RPL24 RPL26 RPL27 RPL27A RPL28 RPL29 RPL3 RPL30 RPL31 RPL32 RPL34 RPL36A RPL36AL RPL37 RPL38 RPL39 RPL41 RPL5 RPL7A RPL8 RPLP0 RPLP1 RPN1 RPN2 RPP21 RPS10 RPS12 RPS13 RPS14 RPS15 RPS15A RPS18 RPS19 RPS2 RPS21 RPS23 RPS24 RPS25 RPS26 RPS27 RPS27A RPS28 RPS3 RPS3A RPS4X RPS5 RPS6 RPS7 RPS8 RPS9 S100A1 S100A11 S100A6 SAT1 SEC11C SELENOH SELENOW SEM1 SERBP1 SERPINA3 SERPINB1 SEZ6L2 SLC12A2 SLC25A5 SLC4A4 SLIRP SLTM SMDT1 SMIM24 SNRPF SNRPG SOD1 SOX4 SOX9 SPINK1 SRP14 SRRM2 SRSF7 SSR4 ST13 SULT1C2 SUMO2 TAFA5 TAGLN2 TCEA3 TENT5C TFF1 TFF2 TFF3 TFRC TM4SF5 TMED10 TMED2 TMEM220 TMEM238 TMPRSS3 TMSB4X TOMM20 TOMM7 TPM1 TRAPPC5 TRIR TSPO TSTD1 TXN TXNDC17 TXNDC5 UBXN1 UFC1 UPK3BL1 UQCR10 UQCRH UXT VAMP8 VPS28 WFDC2 ZFAT ZG16B
Column: 41467_2025_56135_MOESM4_ESM.xlsx-Neck-Unnamed_0

Genes (214): ACBD3 ACTB ADA2 AGR2 ALDH1A1 ANK2 ANP32B ANXA10 ARFGAP3 ARHGAP18 ASCL2 ATP5F1D AZGP1 BEX2 BRI3 BTG1 BTG2 CA2 CALM1 CAMK2N1 CAPS CASD1 CD81 CDKN1C CES1 CGA CHGA CHGB CLDN10 CLDN4 CLDN7 COX5B COX7A2 CTSE CXCL2 DDC DDX24 DLG1 DNAJC12 DSP EDF1 EEF1B2 EID1 EIF1 EIF3K EPCAM ERLN ETS2 F10 FAU FCGRT FOS FTL GABARAPL2 GADD45B GAST GOLM1 GP1BB GP2 H2AZ2 H3-3B HES1 HLA-A HLA-B HLA-DQB1 HLA-E HOPX HSPA1A HSPA1B HSPA4L IER2 IFI27 IFI6 IGFBP5 INTS6 JTB JUN JUNB KLF4 KLK11 KRT19 LAMTOR4 LCORL LPP LTF LY6H LYZ MAGED2 MAOB MORN2 MPC2 MSMB MT-ATP6 MT-CO2 MT-ND2 MT-ND4 MTHFS MUC5AC MUC6 NACA NDUFB10 NICOL1 NME3 NOL7 NOVA1 NPDC1 NR0B2 NREP NUCLEOLIN OXR1 PABPC1 PCSK1 PCSK1N PDCD5 PEBP1 PER3 PFDN5 PFN2 PIGR PIN4 PKIB PLAAT3 POLR2J3 PRRC2B PRXL2A PSCA PSMA7 PTPRN PTTG1IP QPCT RABAC1 RACK1 RBP1 RBP4 REEP5 REG1A RHEB RIC3 RNASE1 RPL11 RPL14 RPL18 RPL21 RPL24 RPL29 RPL3 RPL30 RPL35A RPL36AL RPL7A RPL8 RPP21 RPS15 RPS18 RPS23 RPS3 RPS7 RPS8 S100A6 SAT2 SBDS SCG3 SCG5 SCGB2A1 SCP2 SELENOH SELENOM SEZ6L SHISAL2B SLC12A2 SLC18A1 SLC18A2 SLC38A11 SLC38A2 SLC40A1 SMDT1 SNRPN SOD1 SOX2 SOX9 SPINT2 SST SUCNR1 SULT1C2 SYNRG TAGLN3 TERF2IP TFF1 TFF2 TFF3 TFRC TJP1 TM4SF5 TMEM190 TMEM238 TMEM59 TMSB10 TMSB4X TOMM7 TPH1 TPPP3 TRAPPC4 TSPO TSTD1 TTR TXNIP UBXN1 UPK3BL1 VAMP2 VMP1 WFDC2 ZBTB16 ZFP36L1 ZFP91
Column: 41467_2025_56135_MOESM4_ESM.xlsx-endocrine-Unnamed_0

Genes (1807): A1BG AACS AAGAB AAMDC AASS ABAT ABCD3 ABCG5 ABHD15 ABHD5 ABLIM1 ACAA2 ACAD10 ACAT1 ACBD3 ACBD5 ACO1 ACOX1 ACSF3 ACTG1 ACTL6B ACTN4 ACTR6 ADA2 ADAM10 ADAM28 ADCY1 ADNP ADNP2 ADRM1 AFF3 AGGF1 AGO3 AGPAT2 AGPAT5 AGR2 AHCTF1 AHCY AIFM2 AKAP9 AKT2 AKT3 ALAS1 ALDH3A2 ALG13 ALKBH7 ANAPC11 ANAPC15 ANAPC16 ANGEL1 ANGEL2 ANK2 ANK3 ANKH ANKRD36 ANKRD37 ANKRD49 ANO10 ANP32B ANXA10 ANXA4 ANXA5 ANXA6 AOPEP APBB2 APLP2 APOO APPBP2 APPL1 APPL2 ARAP1 ARB2A ARF3 ARF5 ARFGAP3 ARG2 ARGLU1 ARHGAP18 ARHGAP24 ARHGAP5 ARHGEF28 ARID4A ARID4B ARID5B ARL14EP ARL16 ARL2 ARL3 ARL4C ARL5B ARL6IP4 ARMCX3 ARMCX5 ARPC3 ARPIN ARPP19 ARRDC3 ARV1 ARX ASAP1 ASB4 ASB8 ASCL2 ASL ASXL3 ATAD2B ATF2 ATF6 ATF6B ATF7IP2 ATG101 ATG2B ATG3 ATOSA ATP10D ATP11B ATP13A2 ATP1B1 ATP1B3 ATP2A3 ATP2B4 ATP5F1D ATP5MJ ATP5PD ATP5PO ATP6V0C ATP6V1A ATP9A ATXN2 ATXN7 ATXN7L3B AXIN1 AZGP1 AZI2 B2M B3GALT6 B4GALNT3 B4GALT5 B9D1 BACE2 BAD BAG5 BAZ2B BBX BCAP29 BCAP31 BCAS3 BCAS4 BCCIP BCL2L13 BCL6 BEND5 BEX1 BHLHE40 BICD1 BIN1 BIRC6 BLTP2 BMAL2 BMI1 BNIP3 BOD1 BOD1L1 BPGM BRAP BRD9 BTBD3 BTG1 BTG3 BUD23 C12orf75 C1orf21 C2orf68 C2orf72 C3orf38 C4orf33 C5orf63 C6orf58 C6orf62 C6orf89 CA2 CAAP1 CACUL1 CADM1 CADPS CALCOCO2 CALM1 CALML4 CALR CALU CALY CAMK2B CAMK2N1 CAMK2N2 CANT1 CAPN1 CAPN2 CAPRIN1 CAPRIN2 CAPZA1 CARHSP1 CARTPT CASD1 CAST CBLL1 CBX1 CBX3 CBX4 CBX5 CBX7 CCAR1 CCDC107 CCDC117 CCDC12 CCDC126 CCDC24 CCDC57 CCDC66 CCDC82 CCDC86 CCNB1IP1 CCND3 CCNH CCNK CCNL1 CCNQ CCNT1 CCP110 CCT3 CD200 CD2AP CD320 CD44 CD47 CD82 CD8B2 CD99 CDC50A CDC50B CDC5L CDC73 CDHR5 CDK13 CDK2AP1 CDK9 CDRT4 CDS2 CDYL CELSR1 CELSR3 CENPC CEP112 CEP126 CEP20 CEP41 CEP63 CEP68 CEP89 CEP95 CERT1 CES1 CES4A CFAP20 CGGBP1 CHD3 CHD6 CHD7 CHGA CHGB CHIC2 CHMP5 CHN2 CISD1 CISD2 CITED2 CKLF CLASP2 CLDN10 CLDN3 CLDN4 CLEC11A CLGN CLHC1 CLIP1 CLN5 CLTB CLTC CLTRN CMAS CMIP CMTM6 CMTR2 CNKSR1 CNKSR3 CNOT1 CNOT10 CNOT3 CNPY3 CNTRL COG4 COL18A1 COL21A1 COL4A2 COMMD3 COMMD4 COPS7A COPS9 COQ10A COX16 COX17 COX20 COX5B COX6C COX7A2 CPD CPE CPEB2 CPEB3 CPEB4 CPSF1 CPSF2 CRACR2B CRBN CRCP CREB3L1 CREB3L2 CREBL2 CREBRF CREBZF CRELD1 CRIM1 CRIP2 CRTC3 CRYGD CRYZL1 CSDE1 CSNK1A1 CSNK1D CSNK2B CSPP1 CST3 CSTF3 CTNNAL1 CTSA CUEDC2 CUL3 CUX1 CYB5B CYB5R3 CYBA CYBC1 CYP27A1 CYP4F3 CYTH3 DACH1 DAPL1 DBN1 DCAF1 DCAF10 DCAF16 DCP2 DCTN5 DCTN6 DCTPP1 DCUN1D5 DCXR DDAH1 DDC DDHD2 DDIT3 DDX1 DDX19B DDX21 DDX39A DDX46 DDX50 DDX55 DECR1 DEGS2 DENND4B DENND6A DEPDC5 DERL1 DHRS1 DHRS3 DHRS7 DHRSX DHX15 DHX30 DHX38 DHX40 DICER1 DIP2B DIPK2A DIRAS3 DLG1 DMAP1 DMKN DMRTA1 DMXL1 DNAAF2 DNAJA4 DNAJB11 DNAJC10 DNAJC12 DNAJC15 DNAJC17 DNAJC21 DNAJC22 DNAJC4 DNER DNM2 DNPH1 DNTTIP1 DNTTIP2 DOCK9 DOLPP1 DPCD DPH6 DPH7 DPP6 DPP7 DRAM2 DRC8 DRG1 DSP DSTN DTYMK DUS1L DUS3L DUSP22 DUSP5 DUSP6 DYM DYNC2H1 DYNLT2B DZIP3 E2F5 EBNA1BP2 EDARADD EDEM3 EEF1A1 EEF1A2 EFCAB7 EFTUD2 EGLN2 EGR1 EGR3 EGR4 EID2B EIF2B3 EIF2B4 EIF2S2 EIF2S3 EIF3K EIF3L EIF4A1 EIF4E3 EIF4G1 EIF5A EIF6 ELL2 ELOA EMC3 EMC7 EMC8 EMC9 EMG1 ENC1 ENKD1 ENTREP3 EPB41L3 EPB41L4A EPB41L4B EPB41L5 EPN2 EPRS1 EPS15 ERBB3 ERGIC3 ERI3 ERO1B ERP44 ESD ESF1 ESRP1 ESRRA ETAA1 ETF1 ETFA ETS2 ETV6 EVL EWSR1 EXOC4 EXOC6B EXOC7 EXOSC7 EXTL3 EZR F10 F11R FABP5 FAIM FAM161A FAM168A FAM171B FAM174A FAM181B FAM184A FAM217B FAM229B FAM3B FAM47E FAM76A FARP2 FAU FAXC FBXL17 FBXL20 FBXO21 FBXO22 FBXO28 FBXO30 FBXO41 FDFT1 FDPS FGF12 FHIP1B FKBP4 FLII FLVCR1 FMC1 FMN2 FMR1 FNBP1L FNDC3A FNIP1 FOS FOXJ1 FOXJ3 FOXN2 FOXO1 FRMD4A FRMD4B FRS2 FTL FUBP3 FUCA2 FXR1 FXYD6 FYCO1 FZD3 FZR1 G3BP2 GABARAPL1 GABARAPL2 GADD45B GADD45G GAK GALNS GALNT1 GALNT18 GALNT4 GAMT GART GAST GATA6 GBA2 GBF1 GC GCC2 GCH1 GCLC GDAP1 GFM2 GFOD1 GFPT1 GGNBP2 GIPR GLA GLG1 GLIS3 GLS GLUD1 GNA12 GNA13 GNAZ GNG10 GNL1 GNL2 GOLGA8A GOLM1 GORASP2 GOSR1 GOT2 GP1BB GPI GPN3 GPR108 GPX2 GRAMD2B GRK2 GSN GSTP1 GTF2F1 GTF3C6 GTPBP1 GTPBP4 GUCY2C GUF1 GULP1 GXYLT1 GYG1 GYG2 GZF1 H1-10 H2AC20 H2AZ1 H2AZ2 H2BC5 HADHA HAGH HAP1 HAPSTR1 HBEGF HCFC1R1 HCFC2 HCN3 HDAC3 HDAC8 HDHD2 HERPUD1 HIF1AN HINT1 HIPK1 HLA-C HLA-DMA HLA-DQB1 HLA-F HLCS HMGB1 HMGCR HMGCS1 HMGN5 HNF1B HOOK3 HPRT1 HS2ST1 HSBP1 HSDL1 HSPA1A HSPA1B HSPA4L HSPA5 HSPB1 HTATSF1 HTRA2 HYCC1 HYOU1 ICMT ID1 ID2 ID3 ID4 IDH1 IDH3A IDI1 IDUA IER3 IER3IP1 IFI27 IFT56 IFT57 IFT74 IGF1R IGFBP3 IGFBP5 IGIP IGSF1 IGSF9B IHH IK IL13RA1 ILF2 ILK IMMP1L IMPDH2 ING2 ING5 INHBB INIP INO80E INPPL1 INSIG2 INSR INTS6 IP6K2 IQGAP2 IRF2BPL IRX3 ISCA1 ISCU ISG15 ISL1 ISYNA1 ITFG1 ITGAV ITM2B ITPR2 ITPR3 ITPRID2 ITSN2 JAK1 JAM3 JPH3 JTB JUN JUNB KANK1 KANSL1 KCNE4 KCNH2 KCNJ6 KCNK3 KCTD2 KCTD20 KCTD8 KDM2A KDM3A KDM3B KDM4B KDM5A KDM5B KDM5C KIAA0319L KIAA0930 KIF12 KIF1A KIF21A KIF5A KIF5B KIF5C KIF9 KIFC2 KIN KIT KL KLF16 KLF4 KLHDC10 KLHDC4 KLHL2 KLHL24 KLK11 KMT2C KRCC1 KRT19 KRT7 KRT8 KRTCAP2 KTN1 LAMP1 LAMP2 LAMP5 LAMTOR4 LARP1 LARP4B LCORL LFNG LGALS3BP LIN7C LIPF LIX1L LMBR1 LMBRD2 LMNB1 LMO4 LMO7 LPP LRFN4 LRP10 LRP12 LRP5 LRRC14 LRRC49 LRRC57 LRRC73 LSM12 LSM2 LSR LSS LTBR LTV1 LY6H LYRM7 LYZ LZIC LZTFL1 MAB21L4 MACROD1 MACROH2A2 MAFF MAGED2 MAGI1 MAGOH MAL2 MAML2 MAN1C1 MAN2A2 MANEAL MANF MAOB MAP2K2 MAP2K3 MAP3K11 MAP3K13 MAP3K2 MAP3K4 MAP4K4 MAP6 MAPK11 MAPK8 MAPKAPK2 MARCKS MARCKSL1 MARVELD3 MAST4 MAT2A MAU2 MBD3 MBD5 MBNL2 MBOAT2 MBOAT4 MBTPS1 MCF2L MCM3AP MCRIP2 ME1 ME2 MEA1 MEAF6 MECP2 MED13L MED27 MEF2C MEGF8 MEIS2 MESD METAP2 METTL16 METTL26 METTL5 METTL9 MFHAS1 MFN2 MGST2 MIA3 MICAL1 MICOS10 MICU1 MIEN1 MIMS2 MINDY3 MISP3 MIX23 MKRN1 MKRN2 MLEC MLXIPL MLYCD MMADHC MMP15 MOB1B MOB2 MOSMO MPC2 MPDZ MPHOSPH8 MPLKIP MPPE1 MPST MRPL13 MRPL16 MRPL17 MRPL2 MRPL20 MRPL23 MRPL33 MRPL36 MRPL41 MRPL42 MRPL43 MRPL47 MRPL51 MRPL54 MRPS17 MRPS21 MRPS7 MSH2 MSI1 MSI2 MSMB MSRB2 MT-ATP6 MT-CO3 MT-CYB MT-ND1 MT-ND2 MT-ND3 MT-ND6 MT1X MT2A MTCH2 MTHFS MTIF3 MTREX MTRFR MTX2 MX1 MXD1 MYLIP MYO10 MYPOP N4BP1 N4BP2L2 NAA30 NAA50 NAIP NANOS1 NAP1L3 NAP1L4 NAT16 NAV1 NBEA NBEAL1 NBEAL2 NCAM1 NCBP3 NCKIPSD NCOA2 NCOA4 NCOA6 NDFIP2 NDRG3 NDST2 NDUFA1 NDUFA11 NDUFA2 NDUFA3 NDUFAB1 NDUFAF3 NDUFB10 NDUFS3 NDUFS4 NDUFV1 NECTIN2 NECTIN3 NEDD8 NEURL1 NEUROD1 NFAT5 NFATC2IP NFE2L1 NFYB NGRN NHSL1 NIFK NIPA1 NIPA2 NIPSNAP2 NKAP NKX2-2 NKX6-3 NLGN1 NLRP1 NME1 NME2 NMNAT3 NMRK1 NNT NOL10 NOL12 NOL9 NOP53 NPEPL1 NPHP3 NPTX2 NPW NPY1R NQO1 NR0B1 NR4A1 NR4A2 NR4A3 NRARP NRBF2 NREP NSMCE3 NTMT1 NTPCR NUCB1 NUCB2 NUCLEOLIN NUDT21 NUDT9 NUMA1 NUP153 NUP214 NUP35 NUP37 NUP50 NUP54 NUP62 NUPR2 NXF1 OARD1 OAT OCIAD2 OCRL ODC1 ODF2L OSBPL10 OTUB1 OVOL2 OXA1L OXCT1 P4HA1 P4HB PAGR1 PAIP2 PAK1IP1 PAK2 PAK3 PALLD PALS1 PANK2 PAPPA PAPSS2 PARG PARP12 PARP4 PAWR PAXBP1 PCCA PCDHGA10 PCGF6 PCIF1 PCM1 PCMTD2 PCNA PCNT PCNX1 PCSK1 PCSK2 PDAP1 PDCD10 PDCD7 PDE12 PDE4D PDK3 PDK4 PDLIM4 PDS5A PDS5B PDZD11 PDZD8 PDZRN4 PEBP1 PEG10 PEMT PEPD PER1 PEX19 PEX2 PEX26 PEX39 PFDN6 PFKM PFN2 PGA5 PGGT1B PGLS PGRMC1 PGRMC2 PHAX PHC3 PHF1 PHF5A PHGR1 PHIP PHLDB3 PHPT1 PHYH PIAS4 PIGM PIGU PIK3C2A PIK3C3 PIK3CA PIM1 PIN4 PIP4P1 PITPNB PITPNM1 PKIB PKN2 PKP3 PLAAT3 PLCB4 PLCG2 PLCL1 PLD3 PLEKHG2 PLEKHG3 PLEKHM1 PLPP1 PLPP2 PLXNA2 PLXNA3 PM20D2 PMF1 PMM1 PMVK PNMA2 POFUT4 POLA1 POLDIP3 POLR1D POLR2J3 POMP POMT1 POMT2 PPARGC1A PPFIA1 PPFIBP1 PPIB PPIE PPIF PPIG PPIL4 PPM1B PPM1G PPM1L PPP1CA PPP1CB PPP1R12B PPP1R15B PPP1R37 PPP2CA PPP2R2D PPP2R5A PPP2R5C PPP3CA PPP3CB PPP4R1 PPP4R3B PPP6R1 PRCP PRDM2 PRDX1 PRDX3 PREPL PRKAR1A PRKAR1B PRKCE PRKCH PRKCSH PRKD3 PRKRA PRLHR PRLR PROM1 PRPF31 PRPF39 PRPF6 PRPF8 PRR13 PRRC1 PRRC2B PRRC2C PSMA5 PSMB1 PSMB5 PSMC5 PSMD11 PSMD12 PSME3IP1 PSME4 PSMG2 PSMG4 PTAR1 PTCD2 PTGR3 PTK2 PTK7 PTP4A2 PTPRJ PTPRN PTTG1IP PURB PUS7L PYCR2 QPCT QRFPR R3HDM2 RAB11FIP1 RAB26 RAB27A RAB2B RAB35 RAB36 RAB3B RAB3C RAB3IP RAB40B RAB4A RAB4B RAB5B RAB5C RABAC1 RABGGTA RABIF RAD21 RAD23B RAF1 RALBP1 RALGPS1 RANBP1 RANBP17 RANBP3 RAPGEF4 RASGRP1 RASSF6 RB1CC1 RBBP5 RBBP6 RBIS RBL2 RBM17 RBM23 RBM27 RBM47 RBM5 RBM8A RBP1 RC3H1 RC3H2 RCAN3 RCC2 RCN1 RCOR1 REEP4 REEP5 REG1A REL RELA RELL1 RET RETREG2 RFX3 RFX6 RGL3 RGMB RGN RGPD5 RGS17 RGS2 RGS4 RGS7BP RHEB RHOB RHOBTB3 RHOD RHOT1 RHPN2 RIC3 RIC8B RIMKLA RIPK4 RLIM RNASEH2C RNF11 RNF114 RNF126 RNF13 RNF167 RNF170 RNF180 RNF19A RNF19B RNF214 RNF216 RNF26 RNF31 RNPEP RO60 ROBO1 RORA RORC RPA2 RPAP2 RPAP3 RPE RPGR RPL13 RPL18A RPL22L1 RPL23 RPL23A RPL35A RPL4 RPL6 RPP21 RPS10 RPS16 RPS19BP1 RPS2 RPS25 RPS27 RPS3 RPS6 RPS7 RPS9 RRAGA RRAGD RRBP1 RRP7A RSL24D1 RTF2 RTL8C RTN1 RUVBL2 RWDD1 S100A1 S100A10 S100A6 S100P SAAL1 SAMD5 SAMD9 SANBR SAP30L SAT1 SAT2 SBDS SBNO2 SCAMP2 SCG3 SCG5 SCGB2A1 SCGN SCNN1A SCNN1B SCO2 SCRN1 SDF2 SDF2L1 SDHAF2 SDR16C5 SDR39U1 SEC11C SEC23B SEC24C SEC24D SEC61G SEC62 SELENOH SELENOM SELENOT SENP1 SENP5 SEPTIN11 SEPTIN5 SEPTIN6 SEPTIN8 SEPTIN9 SERINC1 SERINC3 SERP1 SERPINA1 SESN1 SESN3 SF3B1 SF3B2 SF3B5 SFT2D2 SGMS2 SH3BP4 SHC1 SHFL SHISAL2B SHLD1 SHLD2 SHOC2 SIK2 SIL1 SIN3B SIRAL2 SIRT1 SIRT2 SKAP2 SKIC3 SLC10A7 SLC12A5 SLC18A1 SLC18A2 SLC18B1 SLC25A16 SLC25A17 SLC25A3 SLC25A37 SLC25A38 SLC25A6 SLC26A11 SLC26A2 SLC27A3 SLC2A13 SLC30A9 SLC33A2 SLC35F3 SLC35H1 SLC37A4 SLC38A1 SLC38A11 SLC38A2 SLC44A4 SLC4A2 SLC4A3 SLC50A1 SLC5A6 SLC7A6OS SLC7A8 SLC9A8 SLC9D1 SLF2 SLIRP SLK SLMAP SLX9 SMAD1 SMARCA1 SMARCA2 SMC1A SMC2 SMG7 SMIM10L1 SMIM12 SMIM26 SMIM5 SMU1 SNCA SNRPB SNRPN SNU13 SNX11 SNX16 SNX17 SOAT1 SOD1 SORBS2 SORL1 SOX2 SOX5 SPAG7 SPAST SPATA2 SPATA20 SPATC1L SPATS2L SPCS3 SPG21 SPINT2 SPON2 SPRED2 SPRYD7 SPTBN1 SPTBN4 SPTLC1 SRGAP1 SRI SRP14 SRRM4 SRSF10 SRSF9 SS18 SSB SSH2 SSR1 SSR2 SSR4 SST ST14 ST3GAL5 ST7L STAMBP STARD10 STARD4 STAT1 STAT5B STEAP2 STEEP1 STMN1 STON2 STRADA STRAP STX5 STX7 STXBP2 STXBP4 STXBP6 SUCLA2 SUCLG1 SUCLG2 SUCNR1 SUDS3 SUGP2 SUMF2 SUMO2 SUPT20H SVIP SYMPK SYNCRIP SYNE2 SYNGR2 SYNJ2BP SYNPO SYNRG SYP SYT13 SYT14 TAF4 TAF5L TAF8 TAFA5 TAGLN3 TALDO1 TAOK2 TAPBP TARS1 TATDN2 TAX1BP1 TBC1D12 TBC1D17 TBC1D24 TBC1D4 TBC1D8 TBC1D8B TBCA TBL1X TBL1XR1 TCEAL4 TDG TECR TENT4A TENT4B TENT5C TERF1 TERF2IP TESC TEX9 TFAM TFAP4 TFCP2 TFDP2 TFF1 TFF2 TFF3 TGFBR1 TGFBR3 THADA THAP6 THSD7A TIMP1 TIPARP TIPRL TJP1 TK2 TLCD3A TLK1 TLN1 TM2D1 TM4SF4 TMA16 TMC4 TMCC3 TMCO6 TMED1 TMEM107 TMEM120A TMEM144 TMEM14B TMEM151B TMEM160 TMEM164 TMEM167A TMEM176A TMEM176B TMEM177 TMEM196 TMEM205 TMEM208 TMEM220 TMEM245 TMEM248 TMEM250 TMEM263 TMEM33 TMEM41A TMEM50B TMEM53 TMEM59 TMEM61 TMEM70 TMEM94 TMEM98 TMEM9B TMPO TMSB10 TMSB4X TMTC1 TMUB1 TNFRSF12A TNFRSF25 TNKS TNPO1 TNRC6C TOB1 TOMM20 TOMM22 TOMM6 TOMM7 TOP1 TOX4 TP53BP1 TP53BP2 TP53INP2 TPCN1 TPGS2 TPH1 TPRA1 TRAK1 TRAP1 TRAPPC10 TRAPPC2 TRAPPC2L TRAPPC6B TRIB1 TRIM24 TRIM28 TRIM33 TRIM69 TRIM8 TRMT6 TRMU TRPC1 TSC2 TSFM TSG101 TSHZ2 TSLIG1 TSPAN1 TSPAN13 TSPAN14 TSPYL2 TTBK2 TTC13 TTC3 TTC38 TTC39A TTR TTYH2 TUBB4B TUFT1 TULP4 TUT1 TVP23C TXNDC15 TXNIP TYW2 U2SURP UBA3 UBA5 UBAP2L UBE2J1 UBE2K UBE2R2 UBE2V1 UBL4A UBN1 UBP1 UBR1 UBR2 UBXN1 UCP2 UFC1 UGCG UGGT1 UGT8 UNC50 UNC80 UNC93B1 UPK3BL1 UQCRB UROD UROS USF2 USF3 USP1 USP18 USP25 USP42 USP48 USP8 USP9X UTP3 VAMP2 VANGL2 VASP VDAC1 VEZT VGF VIL1 VMP1 VPS13C VPS26B VPS28 VPS36 VSTM2L VWA5A WBP11 WBP2 WBP4 WDR13 WDR17 WDR19 WDR26 WDR35 WDR48 WDR70 WDR83OS WEE1 WFDC2 WFS1 WIPI2 WNK3 XAB2 XIAP XPNPEP1 XPO1 YAF2 YBX1 YIPF1 YIPF5 YME1L1 YWHAH YY1 ZBED1 ZBTB18 ZBTB20 ZBTB7A ZC3H13 ZC3HAV1 ZCCHC10 ZDBF2 ZDHHC1 ZDHHC12 ZDHHC20 ZDHHC5 ZER1 ZFAND3 ZFP36 ZFP36L2 ZFP62 ZFP91 ZFPL1 ZFYVE9 ZKSCAN1 ZMAT3 ZMIZ2 ZMYM5 ZMYND19 ZNF121 ZNF148 ZNF195 ZNF22 ZNF280D ZNF318 ZNF331 ZNF335 ZNF503 ZNF528 ZNF554 ZNF580 ZNF593 ZNF605 ZNF660 ZNF766 ZNF770 ZNF789 ZNF83 ZNF84 ZRSR2 ZSCAN18 ZSCAN21 ZSCAN29
Column: 41467_2025_56135_MOESM4_ESM.xlsx-Endo_EC-Unnamed_0

Genes (280): ACTB ACTG1 ADA2 ADH1C AGR2 ANXA10 APLP1 ARC ASCL2 ATF3 ATP5F1D ATP5MC2 AURKAIP1 AZGP1 BEX4 BRI3 BTG2 C19orf53 C6orf58 CA2 CAMK2N1 CAPS CD81 CDKN1C CEBPD CES1 CGA CHGA CHGB CKB CLDN4 CLDN7 CLIC1 COL23A1 COMT COX4I1 COX5B CRIP1 CRYBA2 CRYGD CTSE CXCL2 CYSTM1 DDIT3 DDRGK1 DDX24 DEPP1 DIPK2A DLG1 DPP7 DSP DUSP1 EDF1 EEF1B2 EEF1D EEF1G EID1 EIF1 EIF3D EIF3K ELF3 EPCAM ERLN ERP29 ETFB F10 FAU FCGRT FOS FTH1 FTL GABARAPL2 GADD45B GADD45G GAST GC GCNT1 GHRH GP1BB GP2 GTF2I H3-3B HES1 HINT1 HLA-A HLA-B HLA-DQB1 HLA-DRB5 HLA-E HMGB2 HMGCS1 HOPX HSP90AB1 HSPA1B ID3 IER2 IER3 IFI27 IFI6 IGFBP3 IGFBP5 ISCU JTB JUN JUNB JUND KDELR1 KLF10 KLK11 KRT19 KRT20 KRTCAP3 LAMTOR1 LAMTOR4 LRPAP1 LTF LY6H LYZ MAGED2 MAP2K2 MDK MORN2 MPC2 MRPL41 MRPS24 MSMB MT-ATP6 MT-CO2 MT-ND2 MT-ND3 MT-ND4 MT-ND5 MT1G MTHFS MUC5AC MUC6 NACA NDUFB10 NECTIN2 NFKBIZ NKX6-2 NKX6-3 NME2 NOP53 NPDC1 NPW NR0B2 NUCLEOLIN P4HTM PABPC1 PCSK1N PDCD5 PDCD6 PDIA4 PDK4 PEBP1 PFDN2 PFDN5 PIGR POLR1D POLR2J3 PRDX5 PSENEN PSMA7 PSMB2 QPCT RAB13 RABAC1 RACK1 RARRES2 RBP1 RBP4 REG1A RNASE1 RNASEH2C RNASEK RNASET2 RPAIN RPL10 RPL11 RPL13 RPL14 RPL15 RPL17 RPL18 RPL19 RPL21 RPL24 RPL26 RPL29 RPL3 RPL30 RPL32 RPL34 RPL36AL RPL41 RPL5 RPL7A RPL8 RPLP0 RPLP1 RPP21 RPS12 RPS13 RPS15 RPS15A RPS18 RPS19 RPS23 RPS24 RPS25 RPS27A RPS3 RPS3A RPS4X RPS5 RPS7 RPS8 RPS9 S100A13 S100A6 SBDS SCD SCG5 SCGB2A1 SCP2 SELENOH SELENOM SERPINA1 SERTAD1 SHISAL2B SLC12A2 SLC25A25 SLC40A1 SLPI SMDT1 SMIM32 SNRPN SOD1 SOX4 SOX9 SPINT2 SRRM2 SST SSTR2 SUCNR1 SULT1C2 TAGLN3 TFF1 TFF2 TFF3 TFRC TM4SF4 TM4SF5 TMEM190 TMEM238 TMEM59 TMEM61 TMEM86B TOMM20 TOMM7 TRAPPC4 TRIR TSPO TSTD1 TTR TUBA1A TUBB4B TXNIP UBXN1 UCP2 UPK3BL1 USH1C VAMP2 VMP1 VSIG2 WASF2 WFDC2 XRCC5 ZFP36L1
Column: 41467_2025_56135_MOESM4_ESM.xlsx-Endo_G-Unnamed_0

Genes (582): ABHD2 ACAA2 ACADM ACADS ACOX1 ACTB ACTN4 ADH1C ADIRF ADM ADTRP AGR2 AHNAK AIF1 AIFM1 AKAP9 AKR1B10 AKR1C3 AKR7A2 AKR7A3 ALDH1A1 ALDH3A1 ANAPC11 ANGPTL3 ANO5 ANXA2 ANXA5 APIP APP AQP4 AQP5 ARF5 ASAH2 ATP1B1 ATP2A2 ATP4A ATP4B ATP5F1A ATP5F1C ATP5MC1 ATP5MC3 ATP5ME ATP5MG ATP5PD ATP5PF ATP6V0B ATP6V1F AZGP1 B2M BACE2 BBLN BCAS1 BIN1 BLOC1S1 BOLA3 BPIFB1 BRD2 BST2 C18orf32 C19orf33 C1orf122 C6orf58 C6orf62 CA9 CADM2 CALR CANT1 CAPN2 CAPNS1 CAT CBR1 CCDC107 CCDC12 CCND1 CCNL1 CCPG1 CCT3 CD151 CD74 CD9 CDC42EP5 CDH2 CDK2AP2 CEACAM1 CFI CFL1 CHCHD10 CHMP2A CHURC1 CIAO2B CKB CKM CLTC CLU CMBL CMC1 CMC2 CNTD1 COA5 COPRS COPS9 COTL1 COX17 COX5B COX6A1 COX6C COX7A2 COX7B COX7C COX8A COXFA4 CPA2 CPEB4 CREB3L1 CRIP1 CRYL1 CTSE CTSS CTSZ CWC15 CXCL17 CXCL2 CXCL3 CXCL8 CYB5A CYBA CYP2S1 CYP3A5 CYSTM1 DAZAP2 DCXR DDIT3 DDX17 DDX39A DEAF1 DECR1 DEFB1 DHPS DHRS2 DHRS7 DIAPH3 DMKN DNAJC19 DNER DOCK2 DPY19L4 DRC8 DSG2 DSP DUSP19 DUSP23 ECHDC3 ECI2 EDN1 EEF1A1 EEF1A2 EEF1G EEF2 EFCAB14 EGR1 EIF1 EIF1B EIF3E EIF3K EIF4A1 ELAPOR1 EMC10 EMC7 ENC1 EPHB3 EPHX1 ETFB ETFRF1 ETNPPL FAM161A FAM162A FAM3B FAU FBXO9 FCER1G FGA FHL2 FKBP1B FMC1 FMOD FNBP1L FOSB FOXA2 FUNDC2 FUS FXYD4 G0S2 GAA GABARAPL2 GALNT10 GALNT4 GALNT6 GALNT7 GATD3 GCNT1 GHITM GLUL GMDS GOLM1 GP2 GPR155 GPRC5A GPRC5C GPX2 GRHPR GRIA4 GRN GSDME GSTA1 GSTA3 GSTM3 GSTP1 GTF2H5 GUCA2B H1-10 H1-2 H3-3A HAGH HAX1 HEBP2 HES1 HINT1 HLA-A HLA-B HLA-C HLA-DPA1 HLA-DPB1 HLA-DQA1 HLA-DQB1 HLA-DRA HLA-DRB1 HLA-DRB5 HLA-E HLA-F HMGN5 HMOX2 HNRNPA1 HNRNPU HSP90B1 HSPA1B HSPA5 HSPB8 HYOU1 IAH1 ID1 ID2 IDH1 IDH2 IFI27 IFI27L1 IFI27L2 IFI6 IFITM3 IFRD2 IFT57 IGFBP2 IGFBP7 IL32 IRF1 IRF2BP2 IRF9 ISCU ISG15 IVD JUNB KCNE2 KCNE3 KCNJ13 KDELR2 KDM6B KIAA1191 KIF5B KLF2 KLHDC8A KLK11 KRAS KRT19 KRT8 LAMB3 LAMTOR1 LCN2 LDHB LGALS1 LGALS3 LGALS3BP LGALS9 LIFR LIPF LMAN1 LMNA LMO4 LOC102724023 LRIG1 LRMDA LSR LTF LY6E LYZ MAGED2 MAL MANF MARCKS MARCKSL1 MBIP MCL1 MDK MEIS2 METTL23 MIA MICOS10 MIF MLEC MPC1 MPC2 MRPL27 MRPL34 MRPL41 MRPL51 MRPL54 MRPS15 MRPS18C MRPS23 MRPS24 MSRB2 MT-ATP8 MT-ND1 MT2A MTURN MUC1 MUC5AC MUC6 MX1 MXRA5 NAMPT NAPA NCBP2 NDRG1 NDUFA12 NDUFA2 NDUFA3 NDUFA6 NDUFAB1 NDUFB1 NDUFB10 NDUFB11 NDUFB2 NDUFB3 NDUFB4 NDUFB5 NDUFB8 NDUFB9 NDUFC1 NDUFC2 NDUFS2 NDUFV1 NDUFV2 NICOL1 NID1 NOL7 NPC2 NPDC1 NR0B2 NR1D2 NR2F2 NR4A2 NUCB1 NUPR2 OAT ODAM OPTN OXA1L OXCT1 P4HB PABPC1 PALM3 PAM PAM16 PARK7 PCMTD1 PCYOX1 PCYT1A PCYT2 PDCD5 PDHA1 PDIA3 PDIA4 PDK4 PEBP1 PEX7 PFDN2 PFN1 PGA3 PGA4 PGA5 PGC PGM2L1 PHLDA1 PIGP PIGR PIM3 PINK1 PLAAT3 PLCG2 PLCXD2 PLCXD3 PLEKHA3 PLIN5 PLPP2 PNKD PNPLA4 POLE4 POLR1D POLR2J3 PPDPF PPP1R1B PRDX5 PRDX6 PRELID1 PRKCSH PROM1 PRR13 PRR4 PSCA PSIP1 PSMA2 PSMA7 PSMB1 PSMB10 PSMB6 PSMB8 PSME1 PTGER3 PTMS PTTG1IP PXMP2 QSOX1 RAB11B RAB11FIP2 RAB4A RAMP1 RAP1GAP RBIS RBM3 RCN1 REEP5 REG1A REG3A RELL1 RER1 REXO2 RGMB RGS2 RPL10A RPL12 RPL13 RPL13A RPL18A RPL21 RPL28 RPL35 RPL35A RPL36 RPL36A RPL36AL RPL4 RPL6 RPL9 RPLP0 RPLP2 RPS2 RPS27 RPS29 RPS6 RPS6KB2 RPS7 RPSA RTN4 S100A11 S100A4 S100A6 S100P SARAF SAT1 SCFD1 SCNN1A SELENOM SERINC2 SERPINA1 SERPINA3 SERPINA4 SERPINA5 SERPINB1 SEZ6L2 SF3B6 SGK1 SGPP2 SLC23A2 SLC25A4 SLC25A5 SLC25A6 SLC26A7 SLC35D1 SLC40A1 SLC46A3 SLC5A3 SLPI SMAD9 SMDT1 SNRPA1 SOX9 SPCS1 SPCS2 SPINT1 SRGN SRSF2 SRSF3 SSBP1 STMN1 SUB1 SUCLG1 SUCLG2 SULT1B1 SULT1C2 SULT2A1 SUMO1 SURF1 SURF2 SYNGR1 TACSTD2 TAPBP TAX1BP3 TBC1D14 TCEA1 TCEAL9 TCN1 TESC TFAM TFF1 TFF2 TFRC TLE5 TM7SF2 TMBIM4 TMED6 TMEM123 TMEM14C TMEM171 TMSB10 TMT1A TNFRSF14 TOMM7 TPD52L1 TPM1 TRIM50 TSPAN1 TSTD1 TUBA1A TUFM TXNDC17 TXNIP TYMP TYROBP UBE2B UBL5 UBXN1 UPK3BL1 WASL WSB1 XAF1 YBX3 YWHAH YWHAZ ZFAT ZFP36L1 ZG16B ZNF585A ZSCAN31
Column: 41467_2025_56135_MOESM4_ESM.xlsx-Parietal-Unnamed_0

Paper: PMC11747362 (part 1 of 2)
